Paper: PMC11917424
Gene lists read by software from the paper's tables and supplementary files (Rummagene). Names were converted to human gene symbols, whatever the organism studied; row order is not kept.

Column: ab-24-0521.nxml-Table_1-Unnamed_0
Genes (8): CDX2, EOMES, GATA3, GATA4, NANOG, SMN1, SOX17, SOX2
